Gene lists read by software from the paper's tables and supplementary files (Rummagene). Names were converted to human gene symbols, whatever the organism studied; row order is not kept.

Genes (9): HSP90B1, RPA1, TTLL12, SLF1, GRTP1, NUP85, TMC6, STK35, GABRP
Column: pone.0022856.s007.xlsx-Down-reg-overrep-bp-BINGO-Unnamed_5
Caption: replication and repair, Mitosis and cell proliferation processes were over represented in undifferentiated cluster (**Table S3**)  BiNGO analysis of differentially expressed transcripts in neural differentiation. Over represented biological processes across transcripts which differentially expressed calculated compared to all annotation from human database(XLSX)  Click here for additional data file

Genes (9): PHACTR2, TOPORS, DIMT1, ESRP1, CUL4A, TMA7, TROAP, SLC7A8, ADGRL2
Column: pone.0022856.s007.xlsx-Down-reg-overrep-bp-BINGO-Unnamed_6

Genes (11): RCN1, ABCB7, BCAP29, KANK1, MRPL11, PNO1, MAP3K4, DNMT1, GSN, CDK2, WDR75
Column: pone.0022856.s007.xlsx-Down-reg-overrep-bp-BINGO-Unnamed_9

Genes (8): SLC7A7, RUMY4, ZC3H12B, LRATD2, DSG2, SOX15, MAK16, ACADVL
Column: pone.0022856.s007.xlsx-Down-reg-overrep-bp-BINGO-Unnamed_10

Genes (11): VCL, PLPP1, SCN4A, WDR72, SASS6, DHX37, CNTNAP2, GRB7, SH3D19, CXCL14, ANKRD35
Column: pone.0022856.s007.xlsx-Down-reg-overrep-bp-BINGO-Unnamed_11

Genes (8): KANK2, RFWD3, SP8, SLC25A43, TMEM88, GCA, RPLP0, SOX18
Column: pone.0022856.s007.xlsx-Down-reg-overrep-bp-BINGO-Unnamed_12

Genes (10): TM9SF3, MRPL15, RASL11B, RPLP1, FREM2, ATG4C, CBS, MAK16, ENOSF1, GTF2E1
Column: pone.0022856.s007.xlsx-Down-reg-overrep-bp-BINGO-Unnamed_13

Genes (11): CXCL16, MRPL14, SCO1, DHX34, KPNB1, SCPEP1, DUT, OSTC, OLFML3, IPO7, DHX37
Column: pone.0022856.s007.xlsx-Down-reg-overrep-bp-BINGO-Unnamed_14

Genes (10): DNAJB6, DHX33, SMARCD2, THOP1, KANK4, RUMY4, PRDX6, RAD51AP1, PLS1, KHDC4
Column: pone.0022856.s007.xlsx-Down-reg-overrep-bp-BINGO-Unnamed_15

Genes (9): SVEP1, SLC2A3, KIF23, MSRB1, EDN1, EGR1, DHX34, ACAA2, NSL1
Column: pone.0022856.s007.xlsx-Down-reg-overrep-bp-BINGO-Unnamed_16

Genes (10): METAP1, CLDN7, AIG1, ACTL6A, FST, TMBIM4, SOX10, DHX33, OIP5, PPM1H
Column: pone.0022856.s007.xlsx-Down-reg-overrep-bp-BINGO-Unnamed_17

Genes (10): PSIP1, LARS2, LRRC1, METAP2, TMEM14B, HMGN1, EGR2, IPO4, DNAJB14, CLDN3
Column: pone.0022856.s007.xlsx-Down-reg-overrep-bp-BINGO-Unnamed_18

Genes (10): UNC5D, IGFBP6, NUP155, PRORP, PTBP1, CDCA4, SOX13, DNAJB12, CDC14B, PLLP
Column: pone.0022856.s007.xlsx-Down-reg-overrep-bp-BINGO-Unnamed_19

Genes (8): CENPU, HIBADH, CYP11A1, DDIT4L, SORL1, LYAR, CTDSP2, EOMES
Column: pone.0022856.s007.xlsx-Down-reg-overrep-bp-BINGO-Unnamed_20

Genes (9): CLDN6, DDX17, ADAMTS19, RPAP3, BTBD7, LUZP1, MTERF3, HMGN5, DDX21
Column: pone.0022856.s007.xlsx-Down-reg-overrep-bp-BINGO-Unnamed_21

Genes (8): UGT8, DMRTA1, FAM124B, CYP2S1, ELOVL6, DDX11, AEN, P3H3
Column: pone.0022856.s007.xlsx-Down-reg-overrep-bp-BINGO-Unnamed_22

Genes (6): THBS1, CDH1, PRRT3, HADH, PIGW, APOE
Column: pone.0022856.s007.xlsx-Down-reg-overrep-bp-BINGO-Unnamed_23

Genes (11): AIG1, LCLAT1, SLC35G1, ADGRG5, RASL12, AIMP2, GLIPR1L1, AMMECR1, TMEM177, DDOST, WWP1
Column: pone.0022856.s007.xlsx-Down-reg-overrep-bp-BINGO-Unnamed_24

Genes (8): ACOT9, SARS2, FLVCR2, QSOX1, ECT2, LIN28A, DCN, LRRC1
Column: pone.0022856.s007.xlsx-Down-reg-overrep-bp-BINGO-Unnamed_25

Genes (9): SACK1D, CREB3L2, RBM25, SLC1A5, THY1, PPM1B, CRTAP, HIBCH, ASPM
Column: pone.0022856.s007.xlsx-Down-reg-overrep-bp-BINGO-Unnamed_26

Genes (9): PIGN, NMU, DDX10, IVNS1ABP, TMEM54, KIF2C, SLC66A3, BTBD7, JUP
Column: pone.0022856.s007.xlsx-Down-reg-overrep-bp-BINGO-Unnamed_27

Genes (9): SPRY2, FLVCR1, FZD8, BMPR1A, ANAPC1, EGFLAM, DDX10, CDH3, SACM1L
Column: pone.0022856.s007.xlsx-Down-reg-overrep-bp-BINGO-Unnamed_28

Genes (10): SNRPA1, LAP3, TAGLN, ECI1, CEP83, RRBP1, SPRY1, KIFC1, PLD2, TMEM185B
Column: pone.0022856.s007.xlsx-Down-reg-overrep-bp-BINGO-Unnamed_29

Genes (10): DKC1, CCDC138, RCC2, MRPL50, RPUSD4, SPTLC1, SMO, PTGS2, CDH6, NASP
Column: pone.0022856.s007.xlsx-Down-reg-overrep-bp-BINGO-Unnamed_30

Genes (10): ALDH7A1, RPUSD3, CAVIN1, NUDT1, FZD2, MKKS, SLC43A3, COL17A1, RPL14, NHSL3
Column: pone.0022856.s007.xlsx-Down-reg-overrep-bp-BINGO-Unnamed_31

Genes (9): SURF6, RANBP1, CHD1L, STK24, EMX2, AFF1, TFPI, NUDT15, KIF14
Column: pone.0022856.s007.xlsx-Down-reg-overrep-bp-BINGO-Unnamed_32

Genes (11): PRDM14, NUDT6, DELE1, ANAPC4, GRN, ZNF280C, UTP4, VTCN1, CDKN3, TMEM135, ROR1
Column: pone.0022856.s007.xlsx-Down-reg-overrep-bp-BINGO-Unnamed_33

Genes (11): KIF11, BUB1B, FZD5, NEIL3, RPL13, EGFLAM, CEP152, ROR2, TXNDC9, SHISA2, SACK1H
Column: pone.0022856.s007.xlsx-Down-reg-overrep-bp-BINGO-Unnamed_34

Genes (10): PTGS1, KIF15, STAT1, MTA3, TSPAN33, GPRIN2, ADSL, TSKU, CIP2A, CD40
Column: pone.0022856.s007.xlsx-Down-reg-overrep-bp-BINGO-Unnamed_35

Genes (8): KIAA1671, PILRB, FZD4, HLA-DRA, P3H2, LHFPL2, SH2B3, NUDT5
Column: pone.0022856.s007.xlsx-Down-reg-overrep-bp-BINGO-Unnamed_36

Genes (7): KPNA2, PLS1, ORAI1, CLDN23, PHC1, LHFPL2, PCDH7
Column: pone.0022856.s007.xlsx-Down-reg-overrep-bp-BINGO-Unnamed_37

Genes (11): WEE1, HACL1, LSM5, SMS, PARP12, ANO10, TMX1, TCIRG1, FZD7, TRIML2, PMM2
Column: pone.0022856.s007.xlsx-Down-reg-overrep-bp-BINGO-Unnamed_38

Genes (10): KRT19, EPCAM, LEFTY1, PCOLCE2, LSM4, MELK, AGTRAP, SPDL1, ADSS2, RNF144B
Column: pone.0022856.s007.xlsx-Down-reg-overrep-bp-BINGO-Unnamed_39

Genes (10): MAL2, MRPL23, COL13A1, LSM3, MAN2A1, TNFAIP6, KRT18, OSTF1, NANOG, GGCT
Column: pone.0022856.s007.xlsx-Down-reg-overrep-bp-BINGO-Unnamed_40

Genes (9): CCNA2, DHRS4, SAAL1, USP9X, MRPL22, MLLT10, CYP1B1, ARPC1B, KRT17
Column: pone.0022856.s007.xlsx-Down-reg-overrep-bp-BINGO-Unnamed_41

Genes (9): TXNDC5, PFN1, RBPMS, SMC6, CALD1, HAS2, DESI2, HMBS, PLS3
Column: pone.0022856.s007.xlsx-Down-reg-overrep-bp-BINGO-Unnamed_42

Genes (11): ADD3, VSNL1, RIF1, LUM, DKK1, G3BP1, TMEM125, DESI2, NEK8, MTERF3, FUCA2
Column: pone.0022856.s007.xlsx-Down-reg-overrep-bp-BINGO-Unnamed_43

Genes (9): TNFAIP8, SMC2, CCDC102A, TXNRD2, LEF1, UPK1A, CDCA7L, PTPRK, ABCC4
Column: pone.0022856.s007.xlsx-Down-reg-overrep-bp-BINGO-Unnamed_44

Genes (10): KLKB1, PCLAF, PIAS2, TYRO3, PDE5A, FHOD1, PRKCH, LMNB1, DBI, NLN
Column: pone.0022856.s007.xlsx-Down-reg-overrep-bp-BINGO-Unnamed_45

Genes (9): FKBP2, CHST4, UGT3A1, EFR3A, HAS2, HNRNPA2B1, PTPRF, SMC4, COL1A2
Column: pone.0022856.s007.xlsx-Down-reg-overrep-bp-BINGO-Unnamed_46

Genes (10): HAS3, OSTC, UGT3A2, ABCC5, GSDMD, COL1A1, ALDH4A1, FKBP5, UBE2C, NOP58
Column: pone.0022856.s007.xlsx-Down-reg-overrep-bp-BINGO-Unnamed_47

Genes (8): GLRX3, CPZ, CCDC50, NOC3L, ZRANB2, HLA-DOA, CRLF3, STIL
Column: pone.0022856.s007.xlsx-Down-reg-overrep-bp-BINGO-Unnamed_48

Genes (10): CLCNKA, MTHFS, UBE3D, BCL2L12, PCNX1, CTPS1, EYA2, ASS1, TPST2, TBL1X
Column: pone.0022856.s007.xlsx-Down-reg-overrep-bp-BINGO-Unnamed_49

Genes (10): ADCY3, CBX2, PLAUR, PABIR2, ANLN, CHST7, ERMP1, DUSP23, CENATAC, UPP1
Column: pone.0022856.s007.xlsx-Down-reg-overrep-bp-BINGO-Unnamed_50

Genes (6): TMEM237, CHST6, RBP7, UBE3D, TIMP3, ADAMTS9
Column: pone.0022856.s007.xlsx-Down-reg-overrep-bp-BINGO-Unnamed_51

Genes (9): MCM10, GRAMD2B, S100A4, NDC80, HNRNPL, TYSND1, CENPA, SPAG5, LMNB1
Column: pone.0022856.s007.xlsx-Down-reg-overrep-bp-BINGO-Unnamed_52

Genes (9): HJURP, VGLL1, MOCOS, NEK2, IARS1, ACACB, UGGT1, CLYBL, DENND2C
Column: pone.0022856.s007.xlsx-Down-reg-overrep-bp-BINGO-Unnamed_53

Genes (9): ZZZ3, MATR3, OVOL2, MARVELD2, FAM110D, IDO1, PRSS8, FASTKD1, GAS1
Column: pone.0022856.s007.xlsx-Down-reg-overrep-bp-BINGO-Unnamed_54

Genes (11): ATP11C, KRT7, RARRES2, WDR70, NUMB, CBX5, TJAP1, NSUN7, KIAA1671, COMMD4, CD74
Column: pone.0022856.s007.xlsx-Down-reg-overrep-bp-BINGO-Unnamed_55

Genes (8): IRAK1BP1, COL9A1, GART, PPAT, MUTYH, MARVELD3, ORC6, ATP1B3
Column: pone.0022856.s007.xlsx-Down-reg-overrep-bp-BINGO-Unnamed_56

Genes (10): PRODH, S100A9, PRKDC, ECD, GRPR, SYNE2, TK1, KRT8, SLC49A4, PKP2
Column: pone.0022856.s007.xlsx-Down-reg-overrep-bp-BINGO-Unnamed_57

Genes (10): PKP4, SLC11A2, PYM1, LARS1, CCDC150, LEFTY2, TRIML2, PDLIM1, HNRNPD, TIMCC
Column: pone.0022856.s007.xlsx-Down-reg-overrep-bp-BINGO-Unnamed_58

Genes (10): PARP4, RHBDF2, WDR62, PTTG1, ENO3, VRK1, BRIX1, GTF3C6, HSPE1, AHCY
Column: pone.0022856.s007.xlsx-Down-reg-overrep-bp-BINGO-Unnamed_59

Genes (9): GINS2, MIX23, PARP1, APCDD1L, PUS1, VRK2, RPF2, GTF3C2, TNFRSF19
Column: pone.0022856.s007.xlsx-Down-reg-overrep-bp-BINGO-Unnamed_60

Genes (7): FAM111A, SRRM1, NSUN2, HDDC2, FAM124B, FBXO5, VENTX
Column: pone.0022856.s007.xlsx-Down-reg-overrep-bp-BINGO-Unnamed_61

Genes (10): NSUN5, TMEM119, PPT1, GSTO2, GINS3, EXOSC10, AMD1, RHBDF1, SPRED1, PRIM1
Column: pone.0022856.s007.xlsx-Down-reg-overrep-bp-BINGO-Unnamed_62

Genes (10): MTIF2, TMEM37, SMYD4, CNN2, NQO1, HTATIP2, AGPS, EXO1, GINS4, COL18A1
Column: pone.0022856.s007.xlsx-Down-reg-overrep-bp-BINGO-Unnamed_63

Genes (9): ST6GAL1, PRRT3, PUS7, FOXA3, KLK6, PUM3, THUMPD1, RBM12, GSTO1
Column: pone.0022856.s007.xlsx-Down-reg-overrep-bp-BINGO-Unnamed_64

Genes (8): TMEM154, HESX1, FBXO2, S1PR5, NQO2, KLK7, LRRC17, CNN1
Column: pone.0022856.s007.xlsx-Down-reg-overrep-bp-BINGO-Unnamed_65

Genes (7): NUP37, EBP, FAM111A, PIMREG, SYPL1, SEMG1, ZNF385B
Column: pone.0022856.s007.xlsx-Down-reg-overrep-bp-BINGO-Unnamed_66

Genes (9): TMEM185B, TNPO3, CNKSR3, POU5F1B, SLC39A8, CARMIL1, OLR1, RBMX, PROCR
Column: pone.0022856.s007.xlsx-Down-reg-overrep-bp-BINGO-Unnamed_67

Genes (11): UBP1, GMDS, PAXIP1, TRMT10C, CENPO, CCDC102A, TRNT1, DEPDC1B, MMP25, MAGOH, TGM2
Column: pone.0022856.s007.xlsx-Down-reg-overrep-bp-BINGO-Unnamed_68

Genes (8): SGO2, FEZF1, GTSE1, NECTIN3, PYCARD, DLX3, NUP35, UFC1
Column: pone.0022856.s007.xlsx-Down-reg-overrep-bp-BINGO-Unnamed_69

Genes (10): SLC7A3, TTC27, AUH, SGO1, COQ8A, CENPN, SEMA6A, NSMCE4A, COL5A1, TWIST1
Column: pone.0022856.s007.xlsx-Down-reg-overrep-bp-BINGO-Unnamed_70

Genes (6): GEMIN6, SLC12A9, CD55, SLC7A2, YBX2, CENPM
Column: pone.0022856.s007.xlsx-Down-reg-overrep-bp-BINGO-Unnamed_71

Genes (10): LRRC17, PAN3, ICA1, PIMREG, PPP1CC, SLC7A1, YES1, CYBA, PHB1, DMKN
Column: pone.0022856.s007.xlsx-Down-reg-overrep-bp-BINGO-Unnamed_72

Genes (8): NSMCE4A, CENPQ, STK3, PNRC2, GEMIN4, IL4R, TGFBR2, RPL13A
Column: pone.0022856.s007.xlsx-Down-reg-overrep-bp-BINGO-Unnamed_73

Genes (9): ERRFI1, SLC39A1, CARMIL1, NUDT15, SPHK1, DSC2, TGS1, HSPD1, TNNT1
Column: pone.0022856.s007.xlsx-Down-reg-overrep-bp-BINGO-Unnamed_74

Genes (9): TRIP6, CCDC28A, TCP1, CENPF, LARGE2, DLX5, HMGN1, MTFR2, PIM1
Column: pone.0022856.s007.xlsx-Down-reg-overrep-bp-BINGO-Unnamed_75

Genes (10): PSMA3, RPS6, MERTK, CENPE, HPN, USP13, SUPT16H, TMEM109, CDCP1, DELE1
Column: pone.0022856.s007.xlsx-Down-reg-overrep-bp-BINGO-Unnamed_76

Genes (8): CENPK, TESMIN, DDX52, HMGN2, CYP26A1, RPS7, NFKBIZ, ZIK1
Column: pone.0022856.s007.xlsx-Down-reg-overrep-bp-BINGO-Unnamed_77

Genes (10): PRPS2, FXR1, SIRT5, EPSTI1, DMKN, CHAF1A, PIM2, MYH10, LPAR4, MRPL3
Column: pone.0022856.s007.xlsx-Down-reg-overrep-bp-BINGO-Unnamed_78

Genes (9): PRPS1, NIBAN2, SAT1, CWF19L2, CHAF1B, CPAP, DEPDC1, UPF3B, ANP32B
Column: pone.0022856.s007.xlsx-Down-reg-overrep-bp-BINGO-Unnamed_79

Genes (8): LUZP1, PLAC9, NOP56, ATG14, TGFBR3, ELP6, PLAU, DOCK10
Column: pone.0022856.s007.xlsx-Down-reg-overrep-bp-BINGO-Unnamed_80

Genes (9): FRAS1, PAPLN, CEP152, CYB5R2, MAP7, AURKA, BEND3, STEAP3, ARHGEF19
Column: pone.0022856.s007.xlsx-Down-reg-overrep-bp-BINGO-Unnamed_81

Genes (7): TMEM51, HSPA14, DPH2, SP3, CGN, IARS2, PXDN
Column: pone.0022856.s007.xlsx-Down-reg-overrep-bp-BINGO-Unnamed_82

Genes (11): PCED1B, CCDC28A, DPH3, ANXA11, CGNL1, SIRT1, PDGFRA, GPR160, SYTL1, NAALAD2, LPAR1
Column: pone.0022856.s007.xlsx-Down-reg-overrep-bp-BINGO-Unnamed_83

Genes (8): GJA1, PIH1D1, FANCD2, FES, TTC31, AURKB, CCDC77, PDGFRB
Column: pone.0022856.s007.xlsx-Down-reg-overrep-bp-BINGO-Unnamed_84

Genes (8): VWF, GNL3L, PLXDC2, SLC35G1, SUMF1, LIMA1, RAB3IP, EFNA4
Column: pone.0022856.s007.xlsx-Down-reg-overrep-bp-BINGO-Unnamed_85

Genes (8): NDC1, ADD3, ANPEP, SP5, AFMID, SLC50A1, THOC6, ANKRD24
Column: pone.0022856.s007.xlsx-Down-reg-overrep-bp-BINGO-Unnamed_86

Genes (10): ANP32B, MITD1, EIF1AX, NUP43, SP8, NME1-NME2, GPC4, ALYREF, ZDHHC12, KDM2B
Column: pone.0022856.s007.xlsx-Down-reg-overrep-bp-BINGO-Unnamed_87

Genes (9): TMA7, FOXC1, CNIH1, GPC3, PTER, ENTR1, ZDHHC5, SOX2, UFC1
Column: pone.0022856.s007.xlsx-Down-reg-overrep-bp-BINGO-Unnamed_88

Genes (8): MAP4K1, SEMA3F, COL12A1, MUC16, DLGAP5, GSPT1, NOL11, KCNK12
Column: pone.0022856.s007.xlsx-Down-reg-overrep-bp-BINGO-Unnamed_89

Genes (11): RPL39L, NUP107, VPS13A, TNMD, MRE11, KCNS3, SCGB3A2, DDX60, LDHB, IRF6, CCNE2
Column: pone.0022856.s007.xlsx-Down-reg-overrep-bp-BINGO-Unnamed_90

Genes (9): PPP2R5A, CCNE1, TMEM165, NARS2, GSDMD, THOC5, CHST13, SUSD3, RAB25
Column: pone.0022856.s007.xlsx-Down-reg-overrep-bp-BINGO-Unnamed_91

Genes (8): NOC3L, TRIM6, NSMAF, KCNS1, GREB1L, CCDC71, SEMA3A, SMPDL3B
Column: pone.0022856.s007.xlsx-Down-reg-overrep-bp-BINGO-Unnamed_92

Genes (8): MYADM, THOC1, VKORC1L1, ATP5PD, DAG1, MATN2, SLC5A6, LTV1
Column: pone.0022856.s007.xlsx-Down-reg-overrep-bp-BINGO-Unnamed_93

Genes (9): MCU, PABIR2, IFT74, ARHGAP11B, LTA4H, JPH1, MATN3, MYLIP, CTRC
Column: pone.0022856.s007.xlsx-Down-reg-overrep-bp-BINGO-Unnamed_94

Genes (8): F11R, TMEM237, B3GNT2, ANO6, STRA6, MED20, MCUB, EPHX3
Column: pone.0022856.s007.xlsx-Down-reg-overrep-bp-BINGO-Unnamed_95

Genes (9): TLCD1, MASTL, NIP7, RYK, HNRNPM, UGDH, GTPBP3, IGFBP3, CRYBG2
Column: pone.0022856.s007.xlsx-Down-reg-overrep-bp-BINGO-Unnamed_96

Genes (8): ATAD2, IGF2BP3, GPR180, CDK12, EZR, ANO9, UGT2B7, CHSY3
Column: pone.0022856.s007.xlsx-Down-reg-overrep-bp-BINGO-Unnamed_97

Genes (9): RAX, CAVIN3, WFIKKN1, HEATR1, INCENP, CDC7, CCNF, TRAM2, XRCC5
Column: pone.0022856.s007.xlsx-Down-reg-overrep-bp-BINGO-Unnamed_98

Genes (8): DLC1, EXOSC8, FARP1, SF3B3, TAF15, TMEM14B, MOV10, PCED1B
Column: pone.0022856.s007.xlsx-Down-reg-overrep-bp-BINGO-Unnamed_99

Genes (10): XRCC3, CPS1, NUSAP1, CKAP2L, STAG2, CDA, PARP12, CCNC, SF3B1, EXOSC9
Column: pone.0022856.s007.xlsx-Down-reg-overrep-bp-BINGO-Unnamed_100

Genes (7): KTN1, ACTA1, GARIN1B, PLXDC2, RAD50, ZDHHC18, EPCAM
Column: pone.0022856.s007.xlsx-Down-reg-overrep-bp-BINGO-Unnamed_101

Genes (10): TACSTD2, SLF1, NHERF1, RAD51, EXOSC6, NUP54, DHCR7, XRCC6, PSMB8, SERPINB7
Column: pone.0022856.s007.xlsx-Down-reg-overrep-bp-BINGO-Unnamed_102

Genes (10): PDPR, NUCLEOLIN, FSTL1, THOC6, DHX15, P3H1, SLC26A6, METTL17, PARP14, GAD1
Column: pone.0022856.s007.xlsx-Down-reg-overrep-bp-BINGO-Unnamed_103

Genes (9): LIG1, PKD2, RECQL, INTS3, DNAAF5, SERPINB1, MLLT10, TNMD, BGN
Column: pone.0022856.s007.xlsx-Down-reg-overrep-bp-BINGO-Unnamed_104

Genes (9): CRTAP, CITED2, HES3, EXOSC5, PIH1D1, HNRNPH1, ARMCX2, TENT5B, CERS2
Column: pone.0022856.s007.xlsx-Down-reg-overrep-bp-BINGO-Unnamed_105

Genes (9): PLCG2, ZNF750, ALDH1B1, TYW2, SSR1, ADM, ESPL1, ARHGEF5, HMMR
Column: pone.0022856.s007.xlsx-Down-reg-overrep-bp-BINGO-Unnamed_106

Genes (10): MYH9, GREB1L, WDR4, RAB17, IGF2R, MOCS1, ENTR1, INTS8, EXOSC2, SNAP23
Column: pone.0022856.s007.xlsx-Down-reg-overrep-bp-BINGO-Unnamed_107

Genes (10): WDR75, SCGB3A2, WDR43, PRDM1, ERLIN2, NCAPD2, WDR1, FOXD2, RRAS2, BMP4
Column: pone.0022856.s007.xlsx-Down-reg-overrep-bp-BINGO-Unnamed_108

Genes (9): BMP2, KCTD14, PAPSS2, CDCA8, EXOSC3, EXT2, SEMA4D, ANKRD35, NHSL3
Column: pone.0022856.s007.xlsx-Down-reg-overrep-bp-BINGO-Unnamed_109

Genes (6): CPSF3, GUSB, EXOSC1, WDR72, FOXD1, STEAP2
Column: pone.0022856.s007.xlsx-Down-reg-overrep-bp-BINGO-Unnamed_110

Genes (9): STEAP1, ALDH9A1, FLNB, CDCA7, MAPK1, MME, FEN1, LGALS1, MLPH
Column: pone.0022856.s007.xlsx-Down-reg-overrep-bp-BINGO-Unnamed_111

Genes (9): CCN2, AXL, KDM6A, AFAP1L2, LCP1, PMF1, MYADM, EBPL, NLRX1
Column: pone.0022856.s007.xlsx-Down-reg-overrep-bp-BINGO-Unnamed_112

Genes (9): PPP1R1B, GPR180, PHF10, HPS3, SRPK1, ACVR1, CALR, KANK4, TMEM135
Column: pone.0022856.s007.xlsx-Down-reg-overrep-bp-BINGO-Unnamed_113

Genes (7): UTP14A, MCU, TRIM24, NPC2, LGR4, EPHB4, FAP
Column: pone.0022856.s007.xlsx-Down-reg-overrep-bp-BINGO-Unnamed_114

Genes (10): GALNT1, MTFR2, PRORP, CNPY2, ZWINT, MCM7, KCNK6, MCUB, ZFP64, ITM2C
Column: pone.0022856.s007.xlsx-Down-reg-overrep-bp-BINGO-Unnamed_115

Genes (8): PRIM2, IRX2, ENY2, WDR77, POU5F1, HNRNPA3, MANBA, CIP2A
Column: pone.0022856.s007.xlsx-Down-reg-overrep-bp-BINGO-Unnamed_116

Genes (11): DCBLD2, DUSP5, GLIPR1L1, PCGF6, COL3A1, LHX2, TYW3, NUP205, GYPC, ITM2A, KCNK5
Column: pone.0022856.s007.xlsx-Down-reg-overrep-bp-BINGO-Unnamed_117

Genes (10): GARIN1B, RRM2, DCBLD1, MYO5C, NECAP2, NIF3L1, JADE1, WDHD1, CDCA2, NEO1
Column: pone.0022856.s007.xlsx-Down-reg-overrep-bp-BINGO-Unnamed_118

Genes (9): KIT, GLA, SLC16A10, GALNT10, TIGD2, ORC2, KIF4A, RRM1, HNRNPAB
Column: pone.0022856.s007.xlsx-Down-reg-overrep-bp-BINGO-Unnamed_119

Genes (8): IFNLR1, CSNK1D, RHBDF2, TSC22D2, RRP15, PABPC4, PFAS, ZNF480
Column: pone.0022856.s007.xlsx-Down-reg-overrep-bp-BINGO-Unnamed_120

Genes (11): PHF13, ZNF721, XKR8, CDCA5, AKR1A1, KIAA1217, RHBDF1, STT3B, TBC1D4, AHCTF1, CDT1
Column: pone.0022856.s007.xlsx-Down-reg-overrep-bp-BINGO-Unnamed_121

Genes (8): NOS2, TPD52L1, CDCA4, HSPA2, JADE3, ZNF511, ZNF750, SFT2D1
Column: pone.0022856.s007.xlsx-Down-reg-overrep-bp-BINGO-Unnamed_122

Genes (10): NR2F6, ATP8B3, BNC2, AFF1, ARMCX2, CDCA3, SERPINH1, ALPL, C1QTNF1, ZFP36L2
Column: pone.0022856.s007.xlsx-Down-reg-overrep-bp-BINGO-Unnamed_123

Genes (7): ALDH1A3, NCAPG, EPHA1, JADE2, GANAB, ZNF93, NIBAN2
Column: pone.0022856.s007.xlsx-Down-reg-overrep-bp-BINGO-Unnamed_124

Genes (10): AGTRAP, MDC1, DOCK10, HSPA4, GALNT12, ADGRG2, CTSZ, HNRNPA1, SLC29A1, PLSCR3
Column: pone.0022856.s007.xlsx-Down-reg-overrep-bp-BINGO-Unnamed_125

Genes (9): RSU1, MT1H, SLFN12, NT5E, ZNF644, POLA1, SLC29A3, NR1D2, FBN3
Column: pone.0022856.s007.xlsx-Down-reg-overrep-bp-BINGO-Unnamed_126

Genes (8): FBN2, NLRX1, SLC29A2, GARIN5A, TEX15, ELP2, EPHA4, NBEAL2
Column: pone.0022856.s007.xlsx-Down-reg-overrep-bp-BINGO-Unnamed_127

Paper: PMC3145766 (part 1 of 2)
